Source: Rummagene, which extracts columns of genes from supplementary tables. Genes are given as human symbols even where the study used another organism, and not in the table's order.

Genes (78): ACTR3 AGPS ALDH18A1 APEX1 ATP5MC2 ATP6V1A BBOX1 BCHE BID BTN2A2 CBS CCL20 CCNF CCT4 CCT6B CKAP4 CKAP5 CLN3 COPE COPS6 CPS1 CTH DBN1 DCXR DDOST FBL FCGRT GNAO1 GNB5 GPAA1 GPC3 GTF3C2 HUWE1 IGBP1 ILF2 IQGAP2 KCNJ8 KCNMA1 KLHL21 LIFR MAP3K7 MPDZ MPV17 MYCN MYO5A NCAPD2 NFE2L3 NHERF1 NOX4 NPC2 NUP205 P2RX4 PAPSS2 PSMA4 PSMD1 PSMD4 RBM3 RHEB RPL8 RPS5 SCYL3 SDS SEMA4F SLC17A1 SLC27A2 SNAP23 SNRPG SPTAN1 SSR2 TAT TBCC TTC1 UGP2 VPS45 WASHC5 WIPI1 ZKSCAN3 ZNF217
Column: 12885_2016_2851_MOESM10_ESM.docx-0-Gene_Symbol

Genes (1517): AACS AATF ABCC10 ABCC4 ABCC5 ABCD1 ABCF1 ABCF2 ABHD3 ABHD4 ABI1 ABI2 ACACA ACAP2 ACBD3 ACLY ACOT8 ACSL4 ACSM1 ACTL6A ACTR10 ACTR2 ACTR3 ACTR5 ACTR6 ACYP1 ADA ADAM10 ADAR ADGRG2 ADIPOR1 ADISSP ADNP ADSL ADSS2 AGBL5 AGFG1 AGPAT1 AGPAT4 AGPS AHCTF1 AIDA AIRIM AKR1B10 ALDH18A1 ALDH3A1 ALDOA ALG3 ALG6 ALG8 ALKBH4 ANAPC1 ANKRD49 ANO10 ANXA2 AP1M2 AP2B1 AP3B1 AP3M2 AP3S1 APEX1 APEX2 APH1A APOBEC3B ARB2A ARF1 ARFGEF2 ARHGEF11 ARL2 ARL2BP ARL8B ARPC1A ARPC1B ARPC2 ARPC5 ARPP19 ASAP1 ASB6 ASCC3 ASF1B ASPH ASPM ASXL2 ATAD2 ATF2 ATIC ATP1A1 ATP2A2 ATP2C1 ATP5MC2 ATP5MF ATP5PD ATP6AP1 ATP6V0B ATP6V1A ATP6V1C1 ATP6V1D ATP6V1E1 ATP6V1F AURKA AURKB AVL9 AZIN1 B3GALNT1 B4GALT3 B4GALT7 B9D1 BABAM2 BAG2 BAIAP2L2 BAK1 BANF1 BARD1 BBLN BBS10 BBX BCAP29 BCAP31 BCAT2 BCOR BECN1 BID BLM BLTP2 BLVRA BMI1 BMP4 BOLA1 BOP1 BPGM BPNT2 BRCA1 BRIX1 BRMS1 BSG BTBD3 BTG3 BTN2A2 BUB1 BUB3 BUD31 BYSL C10orf88 C12orf43 C1GALT1 C1QL1 C2orf68 C5orf22 C6orf47 C6orf62 C8orf33 C9orf40 CA12 CABYR CACYBP CAD CALCRL CALM3 CALU CAMK2G CAMLG CAMSAP1 CANT1 CANX CAP1 CAP2 CAPG CAPNS1 CAPRIN1 CAPZA2 CASC3 CASK CBLL1 CBX1 CBX4 CBX8 CCDC86 CCDC88A CCL20 CCNA2 CCNB1 CCNB2 CCNE1 CCNE2 CCNF CCNG2 CCT2 CCT3 CCT4 CCT6A CCT7 CCT8 CD151 CD2BP2 CD320 CD34 CD46 CD58 CDC123 CDC20 CDC23 CDC25A CDC25B CDC25C CDC42EP4 CDC42SE1 CDC5L CDC7 CDCA3 CDCA4 CDCA8 CDH11 CDH13 CDK4 CDK5 CDK5RAP1 CDK5RAP2 CDKAL1 CDKN2A CDKN3 CDS1 CDT1 CELSR3 CEMIP CENPA CENPE CENPF CENPM CENPN CENPQ CENPU CEP152 CEP55 CEP68 CEP83 CETN2 CFAP298 CFL1 CHAF1A CHAF1B CHCHD3 CHD1L CHD7 CHEK1 CHMP6 CHN1 CIAPIN1 CILK1 CKAP2 CKAP4 CKAP5 CKLF CKS2 CLASP2 CLDN15 CLIC1 CLK2 CLN3 CLN6 CLTC CNIH4 CNOT3 CNOT6 CNPY2 COA1 COG5 COL15A1 COL1A1 COL4A1 COL4A2 COL5A2 COL5A3 COL7A1 COMMD10 COMMD3 COMMD4 COMMD8 COPA COPB1 COPB2 COPE COPS6 COPS7B COPS8 COPZ1 CORO1B COX11 COX6B1 COX6C COX7A2L COXFA4L2 CPD CPSF4 CREB3L2 CRLF3 CRNKL1 CRTAP CRYBG2 CS CSE1L CSNK1D CSNK2A1 CSNK2B CSRP2 CSTB CSTF2 CTBP1 CTNNA1 CTNNB1 CTPS2 CTR9 CTSV CUL2 CUL4B CUTA CYBC1 CYC1 CYP2R1 CYREN CYRIB DAD1 DAP3 DARS2 DAXX DBN1 DCAF16 DCAF7 DCK DCP2 DCTN1 DCTN2 DDB1 DDOST DDX1 DDX10 DDX41 DDX46 DDX49 DDX54 DEDD DENND5A DHDDS DHX16 DHX29 DHX30 DIDO1 DKC1 DLAT DLG5 DLGAP4 DLGAP5 DNAAF5 DNAJB6 DNM1L DNMT1 DOCK9 DOLK DONSON DPAGT1 DPF2 DPH2 DPM1 DPP3 DPP8 DPY19L4 DR1 DRAM1 DRAP1 DRG1 DSCC1 DSTYK DTL DTNA DUSP12 DUT DVL2 DVL3 DYNC1H1 DYNC2LI1 DYNLL1 E2F3 ECT2 EDEM2 EEF1E1 EFNA4 EGLN1 EIF2AK1 EIF2B1 EIF2B2 EIF2B4 EIF2S2 EIF3B EIF3D EIF3E EIF3H EIF3K EIF3M EIF4A3 EIF4ENIF1 EIF5B EIPR1 ELAVL1 ELK4 ELOVL1 ELOVL5 ELP4 ENO1 ENOPH1 ENOX2 ENPP4 ENSA ENTREP3 ENY2 EP300 EPRS1 EPS15L1 ERCC3 ERGIC3 ERMP1 ESM1 EXO1 EXOC2 EXOC7 EXOSC4 EXOSC5 EZH2 F13A1 FABP4 FADD FAIM FAM168B FAM20B FAM50A FANCE FANCF FANCG FANCI FASTK FASTKD1 FASTKD3 FASTKD4 FAT1 FBL FBXL18 FBXL6 FBXO11 FBXO46 FDFT1 FEM1B FEN1 FERRY3 FIBP FIRRM FKBP11 FKBP1A FKBP3 FLAD1 FLOT1 FNBP1L FNDC3B FOXM1 FTSJ1 FTSJ3 FUBP1 FXR1 G6PC3 G6PD GAB2 GALK2 GAS2L1 GATAD1 GBP2 GCNT3 GEMIN6 GFUS GGA3 GGCT GGH GGPS1 GINS2 GINS3 GINS4 GIPC1 GLA GLB1 GLRX3 GLS GLTP GMCL1 GMFB GMNN GMPS GNA12 GNB1L GNB5 GNL2 GNPAT GNPDA1 GNPTAB GNS GOLGA3 GOLPH3L GOLT1B GORASP2 GPAA1 GPC3 GPD1L GPKOW GPN1 GPSM2 GPX7 GRB2 GRINA GRK6 GRN GSDMD GSTA4 GTF2E1 GTF2IRD1 GTF3C2 GTF3C3 GTPBP2 GTPBP4 GTSE1 H1-0 H2AZ1 H2BC12 H3C10 H4C8 HACD3 HARS2 HAT1 HAX1 HCFC1 HDAC2 HEATR1 HEATR6 HEMK2 HERC2 HEXA HEXB HEY1 HGS HIKESHI HINFP HIP1 HJURP HKDC1 HLTF HMBS HMGA1 HMGB2 HMGN4 HMGXB4 HMMR HNRNPR HNRNPUL1 HPS1 HRAS HS1BP3 HSP90AB1 HSPA14 HSPA4 HSPBAP1 HTATIP2 HUWE1 HYAL3 HYOU1 IARS1 IDI1 IFT52 IFT81 IGBP1 IGF2BP2 IGF2BP3 IGSF3 ILF2 ILF3 INTS8 IP6K1 IP6K2 IPO9 IQCB1 IRAK1 ITGA6 ITGAV ITGB1 ITGB1BP1 ITGB3BP ITGB5 ITPA JAG2 JARID2 JMJD4 JPT1 JRKL JTB KATNA1 KCTD2 KDELR2 KDELR3 KDM3B KHDC4 KHDRBS3 KIAA0232 KIF11 KIF14 KIF15 KIF18A KIF20A KIF23 KIF2A KIF2C KIF4A KIF5B KIFAP3 KIFC1 KLF13 KLHL12 KLHL18 KLHL21 KLHL23 KLHL7 KNTC1 KPNB1 LAGE3 LAMA3 LAMA4 LAMC1 LANCL1 LANCL2 LAPTM4B LARP1 LASP1 LBR LCMT1 LCN2 LEF1 LGALS3 LIG3 LIN37 LMNA LMNB2 LPCAT1 LPGAT1 LRP10 LRRC1 LRRC14 LRRC42 LSM12 LSM2 LSM3 LSM4 LTA4H LYPLA1 LYRM2 LYRM4 LZTR1 MAD2L1 MAD2L1BP MAEA MAFG MAGEA1 MAP1S MAP2 MAP2K5 MAP3K7 MAP4K3 MAP4K4 MAPK1 MAPK6 MAPK9 MAPKAP1 MAPKAPK5 MAPRE1 MAPT MAZ MCM10 MCM2 MCM3 MCM4 MCM5 MCM6 MCM7 MCRS1 MCTS1 MDC1 MDK MEA1 MED12 MED20 MED22 MED24 MED7 MED8 MELK MEN1 METTL13 METTL3 METTL4 METTL5 MFAP1 MFF MFHAS1 MFSD6 MICALL1 MICB MID1IP1 MID2 MIEF1 MIIP MKRN2 MLEC MLH1 MLLT11 MMP11 MMP9 MNAT1 MNS1 MORC2 MPC2 MPV17 MPZL1 MRFAP1L1 MRGBP MRM2 MRPL13 MRPL18 MRPL22 MRPL24 MRPL42 MRPL48 MRPL9 MRPS10 MRPS12 MRS2 MRTFA MSL1 MSX1 MTCH1 MTDH MTERF3 MTFR1 MTIF2 MTMR11 MTMR14 MTMR2 MTREX MUC13 MYCN MYH9 MYO19 MYO5A MYO5C NABP2 NACC2 NAE1 NAGPA NARF NAT10 NAT9 NBN NCAPD2 NCAPG NCAPG2 NCBP2 NCKAP1 NCKIPSD NCSTN NDC1 NDC80 NDRG3 NDUFA1 NEB NECAB3 NEK2 NELFB NELFCD NEMP1 NES NETO2 NEU1 NFE2L3 NFKBIE NFYA NGRN NHERF1 NHP2 NIF3L1 NIPA2 NKIRAS2 NLK NMB NME7 NOL11 NOL6 NOL7 NOL8 NONO NOP56 NOTCH3 NOX4 NPAS2 NPC1 NPC2 NPLOC4 NPTN NQO1 NRAS NRCAM NSDHL NSF NSL1 NSMAF NT5DC2 NTAQ1 NUAK1 NUDT1 NUDT2 NUP107 NUP133 NUP155 NUP160 NUP205 NUP37 NUP42 NUP62 NUP85 NUP93 NUSAP1 OAS3 OIP5 OLFML2A OLFML2B ONECUT2 OSBPL3 OSER1 OTUB1 OTUB2 OXLD1 P2RX4 P4HA2 PA2G4 PACS2 PACSIN2 PAFAH1B3 PAGE4 PAK1 PAK1IP1 PALLD PAPSS1 PAQR4 PARD3 PARP1 PARP12 PARP2 PAXIP1 PBK PCBP4 PCDH17 PCGF1 PCNA PCSK5 PDCD10 PDCD2 PDCD5 PDCD6 PDE6D PDGFA PDLIM7 PDS5B PDSS1 PEA15 PES1 PEX11B PFAS PFDN6 PHF20L1 PI4K2A PIGB PIGC PIGF PIGT PIGZ PIK3CB PIK3R3 PIMREG PIP4K2C PIR PJA1 PKN1 PKNOX1 PLA2G1B PLA2G4C PLCB1 PLCE1 PLCG1 PLEKHF2 PLK4 PLOD3 PLVAP PLXNA1 PLXNA3 PNMA1 PODXL POGK POGZ POLA1 POLA2 POLD1 POLDIP3 POLE3 POLR2D POLR2G POLR2H POLR2K POLR3C POLR3F POLR3K PON2 POP1 POP4 PPARG PPAT PPDPF PPFIA1 PPIA PPIH PPM1D PPM1G PPP1CC PPP1R11 PPP1R2 PPP2R1A PPP2R3C PPP2R5A PPP4R1 PQBP1 PRC1 PRCC PRDM10 PRIM1 PRKAB1 PRKAB2 PRKAG1 PRKAR2A PRKCD PRKDC PRMT1 PRMT2IP PRMT3 PRMT5 PRPF6 PRR13 PRR3 PRR7 PRRC1 PRSS3 PRUNE1 PSEN2 PSIP1 PSMA1 PSMA4 PSMA6 PSMB2 PSMB3 PSMB4 PSMB5 PSMC2 PSMC4 PSMC6 PSMD1 PSMD10 PSMD14 PSMD2 PSMD4 PSME1 PSME2 PSME3 PSMG2 PSPH PSRC1 PTCD1 PTDSS1 PTK2 PTP4A3 PTPN1 PTPN12 PTTG1 PUF60 PUS1 PUS7 PWP1 PYGB QRICH1 RAB11FIP2 RAB15 RAB22A RAB28 RAB29 RAB2A RAB4A RAB5C RAB5IF RABGGTA RABIF RAC1 RACGAP1 RAD21 RAD51AP1 RAD51C RAD54B RAD54L RAD9A RAE1 RALA RALBP1 RALY RAN RAP2A RARS1 RASGRP3 RASL12 RASSF1 RASSF4 RB1CC1 RBBP5 RBBP7 RBL1 RBM12 RBM12B RBM15B RBM3 RBM42 RBMX2 RC3H2 RCN2 RECQL4 RELB REPIN1 REXO4 RFC1 RFC2 RFC3 RFC4 RFWD3 RFX5 RFXANK RGS5 RHBDD3 RHBDF2 RHEB RHOA RHOT1 RIC8A RIOX1 RIPK2 RIT1 RNASEH2A RNF115 RNF144A RNF216 RNF220 RNF34 RNF41 RNF43 RNF44 RNF7 RNF8 RNFT2 RO60 ROBO1 RPAP1 RPIA RPL23A RPL27 RPL31 RPL41 RPL6 RPL8 RPLP2 RPN2 RPP40 RPRD1A RPS10 RPS14 RPS16 RPS17 RPS18 RPS20 RPS21 RPS24 RPS27A RPS5 RPS6KA3 RPS7 RPS8 RPSA RRAGC RRAGD RRM1 RRM2 RRP15 RRP1B RRP7A RRP9 RSRC1 RTF2 RTL10 RTL8C RTN3 RTP4 RTRAF RUFY1 RUSC1 RUVBL1 S100A10 S100P SAC3D1 SAE1 SAP130 SAP30 SAP30L SART3 SATB2 SCAMP3 SCAMP5 SCARA3 SCGN SCNM1 SCPEP1 SCRIB SCYL3 SEC13 SEC23B SEH1L SEMA3G SEMA4F SENP7 SEPHS1 SERPINH1 SEZ6L2 SF3A1 SF3B2 SF3B4 SFMBT1 SFN SHARPIN SHC1 SIRT4 SIRT7 SKA1 SKIC3 SKP2 SLBP SLC12A9 SLC1A3 SLC1A4 SLC22A11 SLC22A5 SLC25A3 SLC26A6 SLC2A5 SLC2A6 SLC30A5 SLC35B1 SLC35E3 SLC36A1 SLC38A1 SLC38A12 SLC38A6 SLC39A1 SLC39A6 SLC41A3 SLC4A1AP SLC4A2 SLC61A1 SLC68A1 SLC7A6 SLC9A6 SLC9D1 SLCO2A1 SMAD5 SMARCA4 SMARCAL1 SMARCC1 SMARCC2 SMARCD1 SMARCE1 SMC2 SMC4 SMG5 SMG7 SMIM8 SMPD2 SMS SMYD2 SMYD3 SNAP23 SND1 SNRPA SNRPB2 SNRPC SNRPD2 SNRPD3 SNRPG SNX13 SNX16 SNX24 SNX27 SOCS5 SORT1 SOX13 SOX9 SP2 SP3 SPA17 SPAG5 SPAST SPATA2 SPATS2 SPATS2L SPC25 SPCS1 SPDL1 SPINK1 SPON2 SPP1 SPRING1 SPTAN1 SQLE SQSTM1 SRC SRGAP2 SRI SRPK1 SRRD SSB SSBP1 SSR1 SSR2 SSR3 SSUH2 STAG2 STAM STC1 STC2 STIL STIP1 STMN1 STOML1 STT3A STX3 STX6 STXBP6 SUB1 SULT1C2 SUPT16H SUPT6H SUV39H1 SUZ12 SWAP70 SYF2 SYNJ2 SYPL1 TACC2 TACC3 TAF10 TAF1B TAF2 TAF5 TAF6 TAF7 TAF9 TAGLN2 TAP1 TARBP1 TARBP2 TASP1 TAX1BP1 TBC1D31 TBCB TBCC TBCE TBL1XR1 TBL2 TCEA1 TCERG1 TCF20 TCF3 TCFL5 TDRD7 TDRKH TEAD3 TERF1 TES TEX10 TFCP2 TFG TFIP11 TFRC TGM3 THAP10 THBS4 THOC5 THOC7 THTPA THY1 TIMELESS TIMM9 TINF2 TIPIN TIPRL TJAP1 TK1 TKT TLK1 TMCO1 TMED9 TMEM106C TMEM115 TMEM126B TMEM127 TMEM132A TMEM147 TMEM14A TMEM14B TMEM161A TMEM168 TMEM184B TMEM38B TMPO TNFRSF25 TOMM20 TOMM34 TOMM40 TOP2A TOP6BL TOPBP1 TOR3A TOX4 TP53BP1 TP53BP2 TP53I3 TPD52L2 TPM1 TPP1 TPRKB TPX2 TRAF2 TRAF5 TRAM1 TRAPPC9 TRIM24 TRIM27 TRIM28 TRIM31 TRIM32 TRIM37 TRIM68 TRIOBP TRIP13 TRMT1 TRMT112 TRMT5 TRMU TRPM4 TRRAP TSG101 TSLIG2 TSNAX TTC1 TTC13 TTC23 TTC27 TTC33 TTF1 TTF2 TTK TTLL4 TTLL5 TUBA1A TUBA1B TUBA1C TUBB2A TUBD1 TUBG1 TUFT1 TULP4 TWF1 TWF2 TXN TXNRD1 TYW2 U2AF2 UBA2 UBA3 UBA52 UBAP2 UBAP2L UBE2A UBE2C UBE2E1 UBE2I UBE2L3 UBE2M UBE2O UBE2Z UBE3B UBFD1 UBL4A UBR5 UBXN2B UCHL5 UCK2 UEVLD UFC1 UFD1 UNC119 UNC45A UPF3B UQCRB URM1 USP1 USP21 USP3 USP39 UTP18 UTP6 VARS1 VAT1 VBP1 VCP VDAC1 VPS11 VPS28 VPS33A VPS33B VPS35 VPS37C VPS45 VPS54 VPS72 VPS8 VRK1 VWF WAC WASF2 WASHC5 WDCP WDR12 WDR41 WDR45B WDR55 WDR5B WFS1 WIPI1 WSB2 WWP2 XK XPO1 XPO4 XPOT YEATS2 YEATS4 YIPF6 YTHDF3 YWHAB YWHAH YWHAQ YWHAZ ZBED4 ZBED5 ZBED8 ZC3H3 ZC3HAV1 ZFC3H1 ZFPL1 ZFR ZFYVE26 ZHX2 ZKSCAN3 ZKSCAN5 ZMAT5 ZMPSTE24 ZNF106 ZNF142 ZNF143 ZNF146 ZNF16 ZNF174 ZNF200 ZNF207 ZNF217 ZNF219 ZNF232 ZNF3 ZNF318 ZNF337 ZNF34 ZNF35 ZNF45 ZNF473 ZNF532 ZNF544 ZNF606 ZNF668 ZNF696 ZNF7 ZNF74 ZNHIT3 ZSCAN16 ZSCAN31 ZSCAN5A ZSCAN9 ZWILCH ZWINT
Column: 12885_2016_2851_MOESM5_ESM.xlsx-Up-regulated_genes-Symbol

Genes (477): A2M ABAT ABCA6 ABCA8 ABHD6 ACAA1 ACACB ACADL ACADM ACADS ACADSB ACAT1 ACBD4 ACO1 ACSL1 ACSM3 ACSM5 ADAMTSL2 ADAMTSL3 ADGRG6 ADH1A ADH6 ADK ADRA1A ADRA1B AFM AGL AGTR1 AGXT AHSG AKR1D1 AKR7A3 ALAD ALDH1B1 ALDH4A1 ALDH5A1 ALDH8A1 ALDH9A1 ALPL AMBP AMHR2 ANGPTL3 ANGPTL4 ANKRD55 ANO1 ANXA10 APCS APOC4 APOF AR ARHGAP10 ASGR1 ASGR2 ASPA ASS1 ATF3 AVPI1 AXL AZGP1 B3GAT1 BBOX1 BCHE BCKDHA BCKDHB BDH2 BHMT BHMT2 BMP1 BMX C1QTNF1 C1R C1RL C5 C6 C7 C8A C8B C9 CA2 CAMK2B CAPN3 CBR4 CBS CCDC25 CCL23 CCN1 CCT6B CD14 CD160 CD1D CD302 CD4 CD81 CDA CDC14B CDO1 CEBPD CETP CFI CFP CHST4 CHST7 CISH CLEC1B CLEC4M CNGA1 COBLL1 COLEC10 COLEC11 COMT CPEB3 CPED1 CPN1 CPS1 CPT2 CRHBP CRYL1 CSAD CTBS CTH CTSB CXCL12 CXCL14 CXCL2 CYFIP2 CYP1A1 CYP1A2 CYP26A1 CYP2C18 CYP2C19 CYP2C8 CYP2C9 CYP2E1 CYP2J2 CYP39A1 CYP3A4 CYP3A43 CYP4A11 CYP4F12 CYP4F2 DACH1 DBH DBT DCN DCXR DHODH DHRS1 DIP2C DIRAS3 DNAJC12 DNALI1 DNASE1L3 DPT DUSP1 DUSP10 DUSP6 ECHDC2 ECM1 EFNB3 EGR1 EGR2 ENO3 ENPEP EPB41L4B EPHA2 EPHX2 ERLIN1 ESR1 ETFDH ETS2 EYA2 F11 F12 F2 F9 FAAH FAH FAM13A FAM149A FAXDC2 FBP1 FCGRT FCN2 FCN3 FERMT2 FETUB FEZ1 FGA FGB FGG FNDC4 FOS FOSB FOXO1 FTCD FXN FXYD1 FYN G6PC1 GABARAPL1 GADD45B GADD45G GAMT GBA3 GCDH GCGR GCH1 GCHFR GCKR GGT5 GHR GLS2 GLUD1 GLYAT GNAO1 GNE GNMT GOT1 GPD1 GPHN GPM6A GPT GRAMD1C GREM2 GRHPR GSPT2 GSTZ1 GYS2 HAAO HABP2 HADH HAMP HAO1 HAO2 HDAC6 HEBP1 HERC5 HEXIM1 HGFAC HK3 HLF HMGCL HPGD HPX HRG HSD17B2 HYAL1 ID1 IFITM1 IFNAR1 IGF1 IGFALS IGFBP1 IGFBP4 IL13RA2 IL18R1 IL1RAP IQGAP2 IRF8 ITIH1 ITIH4 IVD JUNB KBTBD11 KCNJ16 KCNJ8 KCNMA1 KCNN2 KHK KLF11 KLF9 KLKB1 KLRF1 KMO LCAT LDLR LECT2 LHPP LHX2 LIFR LILRA5 LILRB5 LIPC LPA LPIN2 LRAT LY6E LYRM1 LYVE1 MACROD1 MAN1C1 MAP2K1 MARCO MASP1 MASP2 MAT1A MBL2 MFAP4 MGMT MMUT MOGAT2 MPC1 MPDU1 MPDZ MS4A6A MSRA MT1E MT1F MT1G MT1M MT1X MTHFD1 MTHFS MTTP MYO1B MYOM2 N4BP2L1 NAAA NAT2 NCOR1 NDRG2 NDST3 NNMT NOAZFP NOCT NR1I2 NR3C2 NR4A2 NSUN6 NTF3 OAT OGDHL OLFML3 OXT P2RY13 P3H2 PAH PAMR1 PAPSS2 PBLD PCCA PCK1 PCK2 PCYOX1 PDE2A PDE7B PDK4 PEMT PGM1 PGM5 PHGDH PHLDA1 PIK3R1 PINK1 PLAAT3 PLAC8 PLG PLIN2 PLPP3 PLSCR4 PMPCA PON1 PPARGC1A PPP1R1A PROC PRODH2 PROM1 PROS1 PROZ PRSS8 PSAT1 PTGS2 PTH1R PTMS PVALB PXMP2 PZP QDPR RAB17 RAMP3 RBP1 RBP4 RCAN1 RCL1 RDH16 RDH5 RETREG1 RGN RHOB RIDA RIPK4 RNASE4 RND3 RNF125 RNF130 SAA4 SARDH SC5D SDS SEC24B SEC62 SERPINA10 SERPINA5 SERPINE1 SERPINF2 SERPING1 SFRP1 SFRP5 SHBG SHPK SIGIRR SIK1 SKAP1 SLC10A1 SLC16A2 SLC16A4 SLC17A1 SLC17A2 SLC19A3 SLC22A1 SLC25A15 SLC27A2 SLC27A5 SLC31A1 SLC37A4 SLC38A2 SLC38A4 SLC39A14 SLC4A4 SLC6A12 SLC6A16 SLC7A2 SLCO1B1 SLCO1B3 SMAD6 SMIM14 SOCS2 SORBS2 SORL1 SPAG7 SPG7 SPP2 SPRY2 SRD5A1 SRD5A2 SRPX ST3GAL6 STAB1 STAB2 STARD5 STEAP3 STOM SULT2A1 TACSTD2 TAPT1 TAT TCIM TDO2 TEK TENT5A TFR2 THOP1 TMBIM6 TMEM45A TMPRSS2 TMT1A TPMT TRIB1 TTC38 TUT7 UBL3 UGP2 VIPR1 VNN1 XDH ZFP36 ZGPAT
Column: 12885_2016_2851_MOESM5_ESM.xlsx-Down-regulated_genes-Symbol

Genes (8): FCGRT GNB5 IGBP1 KCNMA1 KLHL2 TTC1 VPS45 WIPI1
Column: 12885_2016_2851_MOESM1_ESM.docx-0-Gene_name

Paper: PMC5073891
